Gene lists read by software from the paper's tables and supplementary files (Rummagene). Names were converted to human gene symbols, whatever the organism studied; row order is not kept.

Genes (100): ACOXL, ADAMTS18, ADGRE1, ALX4, ANKRD13A, ATAD2, AUTS2, BECN1, BICD1, C2orf92, CCDC73, CCDC91, CCN4, CDKAL1, CEP89, CLCA1, CNGA1, CORIN, CREM, CRTAC1, DACH2, DLG2, DNAAF5, ERC1, ERCC6L2, EYA1, FAM149A, FGFRL1, FHIT, FLNB, FOXP2, GNS, GPC3, GRM8, HK2, HMBOX1, HPCAL1, IFT43, IMMP2L, JAKMIP3, KIAA1671, KLF15, KLHL13, KLHL29, LARP1B, LCT, LDLRAD4, LINGO2, LIPI, LMNTD1, LRBA, MAP7, MECOM, NAIF1, NDUFV2, NINL, NMT2, NRDC, NT5C3B, PAM, PCSK6, PEAK1, PLXNA4, PLXNB1, POFUT2, POLR1A, POLR2F, POU2F1, PRKN, PSME3IP1, PTPN14, PTPN2, PURA, RAB3GAP1, RAG1, RORA, RUNX1, RUNX3, SAMD15, SGK2, SLCO5A1, SNAP47, SPOCK3, TANC2, TENM4, TERF2IP, TEX10, TEX14, THSD4, TMEM132D, TMTC1, TPTE, TSPAN18, TTC28, UBAP2, USP8, VPS13A, ZNF536, ZNF875, ZRANB3
Column: mmc3.xlsx-Table_S2-Unnamed_28

Genes (18): ADGRB3, BRSK2, CALN1, CDHR3, CSMD3, EYA2, FOXN3, NCOR1, PCDH7, PNCK, PPIG, PRKACB, RBFOX1, SLC8A3, TANC2, TMCC1, ZFHX3, ZFHX4
Column: mmc4.xlsx-Table_S3-Unnamed_28

Genes (33): AHCTF1, ARHGEF10L, ASIC2, CENPF, CENPU, CNTN5, CRYBG2, DHRS7B, DSCAM, EML1, ETV6, FOXP4, FTSJ3, HPS3, HTT, HUNK, IRAG2, KHDRBS2, NEGR1, NPIPB2, NTN1, PEX5L, PLCXD3, PRMT7, PTGER3, RAB11FIP4, RTN3, SEPTIN7, SLC28A3, SPOCK1, TRIP12, VDR, ZFP64
Column: mmc10.xlsx-Table_S9-Unnamed_28

Paper: PMC11293586
